Gene lists read by software from the paper's tables and supplementary files (Rummagene). Names were converted to human gene symbols, whatever the organism studied; row order is not kept.

Genes (999): ABCB11, ABCB6, ABCC5, ABCC8, ABCD1, ABHD12, ABTB2, ACIN1, ACO1, ACSBG1, ACTN1, ACTN3, ACTN4, ADAM19, ADAM32, ADAMTS5, ADAMTSL2, ADAR, ADCY4, ADGRB3, AGTR1, AIG1, AIPL1, AKR1B10, AKR1B15, ALAD, ALDH1L1, ALDH3B1, ALKAL2, AMPH, ANKRD63, AP1M1, AP1M2, AP3D1, APBB2, APBB3, APPL2, AQP3, AQP5, ARHGAP10, ARHGDIG, ARL6, ARL6IP4, ARL6IP6, ARMC5, ARNT2, ARPP21, ARRDC1, ARSG, ARSI, ARX, ASAH1, ASB16, ASXL2, ATAT1, ATG101, ATL2, ATP12A, ATP2B3, ATP2C2, ATP4A, ATP6V0A2, ATP6V0E1, ATXN7, AXIN2, B3GALT4, BABAM1, BAG3, BAIAP3, BARX2, BCAP31, BCL2, BCL2L10, BEAN1, BEND4, BEND7, BHLHE22, BHLHE41, BICD2, BLOC1S1, BMP1, BMP15, BMP8B, BORCS8-MEF2B, BPIFB6, BTG1, C10orf90, C14orf119, C19orf81, C1S, CA10, CAAP1, CABP1, CACNB1, CACNG3, CACUL1, CALCOCO1, CALM1, CAMK2B, CANX, CAPN8, CAPZA1, CAV2, CBL, CBLN1, CBLN2, CCDC102A, CCDC106, CCDC120, CCDC124, CCDC159, CCDC167, CCDC27, CCDC85C, CCDC88C, CCNF, CCR10, CD151, CD247, CD274, CD320, CD99, CDC25A, CDC42BPG, CDH16, CDH23, CDH24, CDH8, CDHR1, CDK2AP2, CDKN1C, CDKN2A, CDX2, CEACAM16, CEACAM5, CENPS-CORT, CEP164, CFAP73, CFAP92, CFD, CGB5, CGB7, CHD3, CHD5, CHDH, CHERP, CHMP1A, CHP1, CHRNA9, CHST15, CHSY3, CIBAR2, CIMAP1D, CLASP1, CLBA1, CLDN14, CLDN19, CLDN3, CLEC18A, CLK3, CLSTN3, CLTCL1, CMIP, CMTM7, CMTR2, CNKSR1, CNNM2, CNOT2, CNR1, CNRIP1, CNTFR, CNTNAP5, COA8, COQ4, COQ8B, COX15, COX6A1, COX6A2, CPEB3, CPT1C, CRABP1, CRABP2, CRACDL, CRNKL1, CRYAB, CRYGN, CRYM, CSF2RA, CSH1, CSH2, CSHL1, CSMD3, CSPP1, CST1, CST4, CTAGE15, CTAGE6, CTNNA1, CUL4A, CXCL12, CXXC5, CYB561, CYBC1, CYP21A2, CYP2E1, CYP2F1, CYP4A11, CYP4V2, CYTH1, DAB2, DAB2IP, DALRD3, DAP3, DCAF12L2, DCAF8, DCANP1, DCSTAMP, DDX23, DDX59, DEDD, DGAT1, DHCR24, DIS3L, DLGAP4, DLX1, DLX2, DMRTA2, DNAL1, DNM2, DOT1L, DPYSL2, DRC4, DRD5, DSTN, DUOX1, DUS2, E2F7, E4F1, EEF1G, EGLN3, EGR3, EIF3C, EIF3CL, EIF3D, EIF4E1B, ELAVL3, EMID1, EML6, EMX2, EN1, ENDOV, ENHO, ENO1, ENO3, ENTPD1, EPB41L2, EPHA2, EPX, ERCC6, ERMAP, ETV6, EXD1, F12, F2, FADD, FAM110D, FAM117A, FAM161A, FAM167A, FAM171A2, FAM178B, FAM184B, FAM222A, FAM43A, FARP1, FASN, FBH1, FBXL16, FBXL17, FBXL19, FBXO27, FBXW4, FBXW5, FEM1A, FEN1, FERMT3, FGD3, FGF8, FGFRL1, FKBP6, FLII, FLVCR2, FOCAD, FOSB, FOXC1, FOXF1, FOXL2, FRMD1, FSD1, FZD1, FZD2, FZD7, G6PC3, GABPB1, GABRR1, GADD45B, GAL3ST3, GALNT16, GALNT9, GALR1, GALR3, GAMT, GANAB, GAREM2, GARIN5A, GARIN6, GAS2L1, GCM2, GDF5, GDF7, GEMIN4, GFRA3, GGACT, GGT7, GIT2, GJA5, GJB4, GLDN, GMEB1, GMFG, GMPR, GNA15, GNE, GNPAT, GNRH1, GORASP1, GPC4, GPER1, GPHRA, GPHRB, GPR139, GPR3, GPR55, GPR83, GRAP, GREM1, GREM2, GRIK4, GRIN2C, GRM4, GRPEL2, GRWD1, GSC, GSC2, GSDME, GSN, GSTM1, GSTM5, GTF2IRD1, GTPBP1, GYS1, H2AC1, H2AZ2, H3C8, H6PD, HARS1, HAUS7, HDX, HECTD1, HENMT1, HES3, HES4, HES5, HEXA, HEY1, HHEX, HINT2, HIPK1, HMGB2, HOPX, HOXB1, HOXC8, HOXD4, HPS1, HRG, HRK, HS6ST2, HSD3B7, HSPA1A, HSPA1B, HSPA1L, HSPA6, HSPB6, HTR5A, HYAL1, ICAM3, ICOSLG, IDI2, IFT88, IGFBPL1, IL12RB1, IL15RA, IL38, INA, INAVA, INCA1, INF2, INHA, INPP5K, INPPL1, INTS15, IP6K3, IPO11, IQSEC1, IRF7, IRX3, IRX4, ISY1-RAB43, ITGA4, ITGB3BP, ITLN2, ITPK1, JAKMIP2, JMJD1C, JMJD6, JUN, KBTBD12, KBTBD13, KCNC3, KCND1, KCNH2, KCNH4, KCNH6, KCNJ11, KCNK6, KCNK9, KCNMA1, KCNN2, KCNQ2, KCTD10, KHK, KICS2, KIF1C, KIF20A, KIFC3, KLF17, KLF5, KLF9, KLHL30, KLK3, KMT2B, KMT2D, KRT14, KRT17, KRT31, KRT33A, KRT33B, KRT34, KRT36, KRT5, KRT79, KRT8, KRT81, KRT83, KRT85, KRT86, KRTAP5-11, KRTCAP2, LACC1, LAMA4, LAMP5, LARP1B, LCE1B, LCN2, LECT2, LGI4, LHX5, LILRB1, LILRB3, LIMK1, LINGO3, LIPE, LLGL2, LMO3, LOC100653049, LPCAT3, LPO, LRIG2, LRP11, LRRC1, LRRC3B, LRTOMT, LYNX1, LYPD1, LYSMD2, MAB21L2, MAF, MAFB, MAGI2, MAN2B1, MAOA, MAP3K7CL, MAPK4, MAPK8IP3, MARK1, MARS2, MAST1, MAST3, MBOAT1, MBOAT7, MBTPS1, MCCD1, MCM2, MCOLN2, MED25, MED29, MED30, MEF2B, MEF2D, MEPCE, METRN, MFSD11, MGAT5B, MGMT, MICAL2, MICAL3, MICOS13, MIER2, MIMS2, MIOX, MOV10, MPLKIP, MPO, MPPED2, MRNIP, MRPL32, MRPS26, MRPS31, MRRF, MST1, MTCH1, MTHFR, MTHFSD, MXRA5, MYADM, MYBBP1A, MYBPHL, MYL9, MYO1G, MYORG, MYPOP, NAA60, NADSYN1, NARF, NCAPG, NCAPH2, NCKIPSD, NDUFA13, NDUFV2, NEFM, NELL2, NEUROG2, NFIC, NFS1, NIF3L1, NINJ1, NISCH, NKPD1, NLE1, NLRP14, NME2, NME4, NNAT, NPY, NPY4R, NR1D1, NR4A3, NRP2, NRXN2, NRXN3, NSG1, NT5E, NTRK1, NTSR1, NUBP2, NUCB1, NUDT19, NUDT21, NUFIP2, NUMA1, NUMBL, NUPR1, NUPR2, NXF2, NXF2B, NXNL2, OAZ1, OLIG2, ONECUT1, ONECUT2, OPA3, OPN1MW, OPN1MW2, OR2Y1, OR52W1, ORC6, OSBP, OTOP2, OTX1, OVOL1, OXT, P2RY4, PABPC4, PACRG, PAFAH1B2, PAK4, PAN2, PANK4, PATJ, PAX9, PBX2, PCDH1, PCDHA13, PCDHAC1, PCGF3, PCGF5, PCK2, PCNX3, PCYT1B, PDE4D, PDGFB, PDIK1L, PEG3, PELI1, PEX1, PFKFB2, PFN3, PGS1, PHF21A, PHLDA1, PHLDA3, PHOX2A, PHOX2B, PIGR, PIK3R2, PIP4P1, PIP5K1B, PITPNM2, PITX1, PKD1, PKIG, PKN3, PLA2G4F, PLAA, PLEKHG4B, PLEKHN1, PLIN1, PLK1, PLOD1, PLPP4, PLPPR3, PLXNB2, PODXL2, POLD3, POLR1F, POLR1G, POLR3G, POU3F3, POU4F2, POU6F1, PPP1R15B, PPP2R2C, PPP2R2D, PPP4C, PRCP, PRDX1, PREX2, PRKX, PROP1, PRR12, PRR23B, PRR7, PRRX2, PSAT1, PSME3, PTGER3, PTPN3, PVRIG, PXDN, PYCARD, PYDC1, PYGM, PYHIN1, QTRT1, R3HCC1, RAB11FIP3, RAB15, RAB19, RAB25, RAB35, RAB37, RAB3A, RAB3D, RAB40A, RAB40AL, RAB43, RAI2, RALGPS1, RANBP10, RAP1GDS1, RARA, RASA3, RASA4, RASA4B, RASGRF2, RASL11A, RASSF1, RASSF10, RASSF7, RAVER1, RAX2, RBM33, RBM38, RBPMS, RBPMS2, RDX, REM2, RERE, RET, RETN, REXO4, RFX4, RHOQ, RNASE7, RNF113A, RNF207, RORC, RPA3, RPL10, RPL10L, RPL18, RPS17, RPS2, RPS4X, RPS6KA1, RSL1D1, RSPH6A, RSPH9, RTN4RL1, RUBCN, RUNX2, RXRA, SAMD1, SAMD4A, SAT2, SATB2, SCAND1, SCN3B, SCN8A, SCX, SDCCAG8, SDF2L1, SDF4, SDK1, SEC22C, SEC23B, SEC24B, SEC31A, SEC61A2, SEMA4C, SERHL2, SFI1, SFTPC, SFXN4, SGSH, SGSM3, SH2B2, SH2B3, SHCBP1L, SHISA3, SHISA9, SHOX, SIGIRR, SIGLEC1, SIRAL2, SIX4, SIX6, SKIDA1, SKOR2, SLC1A7, SLC22A11, SLC22A16, SLC22A6, SLC25A17, SLC25A23, SLC25A41, SLC29A2, SLC30A3, SLC35E1, SLC37A4, SLC43A2, SLC49A4, SLC5A1, SLC66A1, SLC6A19, SLC8B1, SLC9B2, SMARCA2, SMCO2, SMG9, SMO, SMOC1, SMTN, SNAP91, SNAPC4, SNRNP35, SNX19, SNX22, SOAT2, SOBP, SOX1, SOX11, SOX30, SPACA9, SPATA13, SPIN4, SPINDOC, SPMIP4, SPRY1, SRPRA, SRRT, SSMEM1, ST18, STAT4, STC1, STK24, STT3B, STXBP1, SUMF2, SUPT3H, SURF2, SV2A, SVIL, SYCE3, SYDE1, SYT15, TADA3, TAGLN2, TAPBP, TBC1D26, TBK1, TBL2, TBX1, TBXA2R, TCIRG1, TDRD5, TEAD4, TEDDM1, TEKT4, TENM4, TFPI2, TGFBI, THOC5, THOC6, THYN1, TIPRL, TKT, TLE1, TLX1, TLX2, TM4SF1, TMC6, TMCO4, TMCO5A, TMEM128, TMEM150C, TMEM171, TMEM205, TMEM207, TMEM208, TMEM250, TMEM26, TMEM267, TMEM39B, TMEM59, TMEM63B, TNFAIP2, TNFRSF14, TNFSF11, TNNT1, TNS3, TOMM34, TONSL, TOR2A, TPGS2, TRABD, TRAK1, TRAPPC6A, TRERF1, TREX2, TRHDE, TRIB2, TRIM11, TRIM35, TRIM41, TRIM67, TRIP10, TRMT2B, TRMT61A, TRPC5, TRPT1, TRPV4, TSNARE1, TSPAN17, TSPEAR, TSPYL6, TSTD1, TTC9, TTF1, TTLL11, TTLL8, TUBE1, TUBG1, TXLNB, TYK2, UBA1, UBA2, UBE2B, UBE2E3, UBE4A, UBXN4, UCK1, UCN3, UGP2, UHRF1, ULK1, UNCX, UPK3A, URM1, USP3, UTRN, UTS2B, VAMP4, VAX2, VEGFD, VGLL2, VIM, VPS45, VWA5A, VXN, WDR11, WDR19, WDR24, WDR25, WDR91, WHRN, WIZ, WNT1, WNT10B, WWC1, WWP2, XKR6, ZBTB45, ZC3H12D, ZC3H3, ZCCHC24, ZDHHC14, ZFP64, ZIC5, ZIM2, ZNF132, ZNF185, ZNF197, ZNF250, ZNF286A, ZNF358, ZNF366, ZNF385A, ZNF418, ZNF446, ZNF500, ZNF524, ZNF546, ZNF549, ZNF558, ZNF575, ZNF618, ZNF623, ZNF638, ZNF669, ZNF684, ZNF687, ZNF688, ZNF703, ZNF776, ZNF790, ZNF853, ZNRF2, ZSCAN25
Column: 204_2016_1668_MOESM3_ESM.xlsx-miR-675-5p-hsa-miR-675-5p
Caption: Supplementary material 3 (XLSX 401 kb)

Genes (17): BTG1, CDH8, EPHA2, H3C8, IGFBPL1, KLF5, LACC1, LYPD1, MAF, MAFB, NADSYN1, NELL2, PHLDA1, PRKX, RAI2, TFPI2, TLE1
Column: 204_2016_1668_MOESM3_ESM.xlsx-miR-675-5p-Unnamed_1
Caption: Supplementary material 3 (XLSX 401 kb)

Genes (2035): A4GALT, AADACL2, AADAT, AANAT, ABCB7, ABCC11, ABHD14B, ABHD6, ACAD9, ACBD4, ACBD6, ACLY, ACOT9, ACOXL, ACP5, ACSL6, ACSM6, ACSS1, ACTB, ACTG2, ACTL6B, ADAM11, ADAMTS10, ADAMTSL1, ADAMTSL3, ADAP1, ADARB2, ADCK5, ADCYAP1R1, ADD2, ADD3, ADGRA1, ADGRB1, ADGRF3, ADGRG1, ADHFE1, ADIG, ADIPOR2, ADPRM, AFAP1L2, AGAP1, AGBL2, AGBL3, AGBL5, AGO3, AGPAT3, AGR2, AGTPBP1, AHI1, AIDA, AK2, AK9, AKAP6, AKNA, AKR1D1, AKR1E2, AKT1S1, AKT2, ALDH3A2, ALDH3B1, ALDH9A1, ALG3, ALKBH2, ALPK2, AMDHD1, AMZ1, ANAPC10, ANAPC7, ANGEL1, ANGEL2, ANGPT4, ANGPTL8, ANK3, ANKLE2, ANKRD34A, ANKRD6, ANKZF1, ANOS1, ANPEP, ANTXR2, ANTXRL, AOX1, AP1B1, AP1G1, AP1G2, AP2M1, APBB2, APC, APOBEC1, APOBEC3A, APOBEC3A_B, APOBEC3D, APOBEC3F, APOD, APOH, APOL1, APOL2, APOL3, APOL4, APP, ARB2A, ARFIP1, ARHGAP1, ARHGAP10, ARHGAP11B, ARHGAP21, ARHGAP22, ARHGAP27, ARHGAP30, ARHGAP32, ARHGEF1, ARHGEF11, ARHGEF17, ARHGEF40, ARHGEF9, ARID3A, ARID3B, ARID5B, ARK2C, ARL6IP1, ARMCX2, ARMH1, ARMH3, ARPC4, ARPP21, ARSI, ARSJ, ASAH2, ASAP3, ASB15, ASB7, ASCC3, ASCL5, ASIP, ASL, ASNSD1, ASPDH, ASPH, ATAD1, ATAD3B, ATG101, ATIC, ATP11B, ATP12A, ATP1A1, ATP2B3, ATP4A, ATP5PB, ATP6V0E2, ATP6V1E2, ATP8B4, ATP9A, AXIN2, B3GALT1, B3GAT1, B3GAT3, B4GALNT4, B4GALT3, B9D1, BABAM1, BAG5, BAIAP2, BAIAP2L1, BANK1, BARHL2, BCKDK, BCL2A1, BCL2L13, BCL2L14, BCL6, BCL7B, BCL7C, BCL9L, BCOR, BCR, BDNF, BEST1, BET1L, BHLHE41, BICD1, BICRAL, BID, BIN2, BIRC3, BIRC7, BLVRB, BMP3, BMP4, BMP5, BMPR2, BNIP1, BOC, BOD1, BORCS5, BPIFA3, BPIFB1, BPIFB2, BPIFC, BRMS1L, BROX, BTBD3, BTBD6, BTC, BUD13, BZW2, C10orf88, C14orf119, C15orf61, C16orf95, C16orf96, C17orf107, C17orf78, C19orf12, C19orf73, C1GALT1C1, C1R, C1RL, C1orf116, C1orf167, C1orf94, C20orf173, C2orf78, C4orf17, C5AR1, C5orf24, C9orf152, C9orf72, C9orf85, CABIN1, CABP1, CACNA1A, CACNA1H, CACNA1S, CACNA2D4, CACNG3, CALCB, CALML4, CAMKK2, CAMTA1, CAP1, CAPN15, CAPN3, CAPN6, CAPZB, CARMIL1, CASK, CASP8, CAV3, CBFA2T2, CBFA2T3, CBLB, CBY1, CCAR2, CCDC107, CCDC157, CCDC169-SOHLH2, CCDC24, CCDC40, CCDC62, CCDC73, CCDC78, CCDC83, CCDC92, CCDC93, CCK, CCL26, CCL5, CCL7, CCM2L, CCN6, CCNE2, CCNJ, CCNL1, CCNQ, CCPG1, CCR2, CCSER1, CCT7, CD109, CD164, CD180, CD1E, CD200, CD247, CD300E, CD300LG, CD36, CD37, CD74, CD79B, CD8B, CD99, CDC16, CDC42BPB, CDC42BPG, CDC42EP1, CDC42EP2, CDCA4, CDH11, CDH12, CDH2, CDH8, CDIP1, CDIPT, CDK1, CDK11A, CDK18, CDK2, CDK2AP2, CDK4, CDK5R1, CDKL1, CDKL2, CDKL3, CDKN2C, CDON, CDRT4, CDX1, CEACAM21, CEACAM6, CEBPE, CELF2, CENPP, CENPQ, CEP128, CEP72, CEPT1, CFAP126, CFAP298, CFAP418, CFAP70, CHCHD5, CHLSN, CHN2, CHRDL2, CHRNA1, CHRNA4, CHRNB2, CHRNG, CHST1, CHST4, CIAO3, CIBAR2, CIMAP1B, CIMAP1D, CIMIP2A, CIMIP2B, CISD3, CIZ1, CKAP2, CLASP2, CLCA1, CLDN17, CLDN2, CLDN20, CLEC10A, CLEC3A, CLEC7A, CLEC9A, CLK2, CLRN1, CLSTN2, CMTM6, CNGA4, CNGB1, CNIH3, CNN3, CNP, CNST, COA6, COBL, COBLL1, COG5, COG7, COL14A1, COL26A1, COL8A1, COL8A2, COLEC10, COLEC11, COMT, COPS4, COPS9, COQ6, CORO6, COX7A2L, CPAMD8, CPM, CPNE4, CPVL, CPXM2, CPZ, CRB1, CREB3L3, CRELD2, CRK, CRKL, CRLF1, CRLF2, CRNKL1, CRYGS, CSRNP1, CSRP3, CST9L, CT47A1, CTBP1, CTDSPL, CTR9, CTSD, CTSE, CTSH, CTSO, CUL1, CWC27, CXCL10, CXCL14, CXCL3, CXCR6, CXorf58, CXorf65, CYB5D2, CYP20A1, CYP27C1, CYP2S1, CYP3A7, CYP3A7-CYP3A51P, CYP4A22, DAB2IP, DACH1, DAO, DAPK2, DAZL, DBH, DBNL, DCAF17, DCAF8L2, DCANP1, DCDC1, DCDC2C, DCLK1, DCLK3, DCTN4, DCXR, DDB2, DDI1, DDX28, DDX50, DDX51, DEAF1, DENND2D, DEPP1, DET1, DGKQ, DHRS7C, DHX33, DHX57, DHX58, DIDO1, DIP2A, DIP2B, DIPK2B, DISC1, DKK1, DKK2, DKKL1, DLAT, DLG4, DLGAP3, DLL1, DLL3, DLX3, DMD, DNAI7, DNAJC18, DNAJC3, DNASE1L1, DNMBP, DOK7, DOLPP1, DPEP1, DPH6, DPP9, DPYSL4, DRC10, DRC7, DRG2, DUSP10, DUX1, DXO, DYNC1LI1, DYNC2LI1, DYNLL1, DYNLT1, DYRK4, DYSF, DZIP3, EBI3, EBP, ECHDC3, EDDM3B, EDN1, EDN2, EEF1AKMT2, EEF1E1, EEF2KMT, EFHC2, EFHD2, EFNB1, EGFLAM, EGR1, EHF, EIF3E, EIF4EBP2, ELAVL4, ELFN1, ELL2, ELMO1, ELN, ELOB, ELOVL1, ELP3, EMC2, EML2, EML4, ENAM, ENOX2, ENSA, EOLA1, EOLA2, EPHA2, EPHA5, EPHX3, EPN3, ERAP1, ERBB2, ERC2, ERGIC1, ERI2, ERICH6B, ERN2, ERP27, ERV3-1, ESR1, ESRRG, ESYT1, ETV4, EVA1A, EVI2B, EVI5L, EVL, EXOC3L2, EXOC6, EXOSC4, EYA4, EZH1, F8, FAHD2A, FAHD2B, FAIM, FAM110B, FAM114A1, FAM135B, FAM149A, FAM167B, FAM169A, FAM174C, FAM180B, FAM20C, FAM228A, FAM53A, FAM90A1, FANCD2OS, FANK1, FAR2, FAXDC2, FBLN1, FBXL6, FBXO2, FBXO25, FBXO27, FBXO40, FBXO41, FBXO44, FCAR, FCGR2A, FCGR2B, FCGR3A, FCGR3B, FCHO1, FCN2, FCRL3, FCRL6, FCSK, FDFT1, FDXR, FFAR3, FGB, FGF18, FGFBP1, FGFR2, FGFRL1, FHIP2A, FHIP2B, FHL1, FIRRM, FKBP1B, FLG2, FLNC, FLYWCH1, FNDC7, FNDC9, FNIP2, FOCAD, FOXD4, FOXD4L4, FOXD4L5, FOXD4L6, FOXF2, FOXO3, FOXP3, FOXS1, FREM2, FREM3, FRG1, FRMD1, FRMD4B, FSHR, FST, FTHL17, FUT1, FXYD3, FYB2, FZD5, FZD6, FZD9, G2E3, GAA, GABRA1, GABRG3, GAD2, GALC, GALK2, GALNT15, GALNT16, GALNTL6, GAPT, GAREM1, GARRE1, GAS2L2, GAS7, GAST, GATA5, GATAD2B, GCFC2, GCN1, GCSAM, GDF9, GDPD1, GFI1, GFI1B, GFM1, GGA2, GGACT, GGT7, GIMAP4, GIMD1, GIPC1, GIPR, GJB3, GJC2, GJD3, GK2, GLB1, GLIS1, GLMP, GLRX2, GLS2, GLUD1, GLYCTK, GMEB1, GNAT1, GNG12, GOLGA1, GP5, GPA33, GPAM, GPANK1, GPD1L, GPNMB, GPR149, GPR151, GPR157, GPR161, GPR26, GPR63, GPR75, GPR88, GPRC5A, GPSM3, GRAMD1B, GRAMD2B, GRB14, GRHL3, GRID2, GRIK1, GRM7, GRPEL1, GSDME, GSG1, GSG1L, GSPT1, GSPT2, GSTCD, GTF2H1, GTPBP3, GTPBP6, GXYLT1, GYS2, GZF1, H2AZ1, HADHA, HAGH, HAND1, HAS2, HBEGF, HBS1L, HCAR1, HCAR2, HDAC4, HDAC7, HDGF, HDLBP, HECTD2, HEMK1, HEPH, HGD, HGH1, HHLA2, HIC1, HLA-DMA, HLA-DMB, HLA-DOA, HLA-DRB4, HM13, HMBOX1, HMBS, HMG20B, HMGN5, HMGXB4, HOXB8, HOXB9, HOXC4, HPD, HRAS, HRNR, HROB, HSD11B1L, HSD17B3, HSDL2, HSF2, HSF4, HSF5, HSPA8, HSPBAP1, HSPBP1, HTR4, HVCN1, HYAL1, HYAL4, ICOSLG, IDNK, IFITM1, IFITM5, IFNE, IFNW1, IFT140, IFT43, IFT52, IFT88, IGFBP6, IGFL1, IGHMBP2, IGSF10, IGSF11, IKBIP, IKZF5, IL12RB2, IL13RA1, IL17RA, IL1RAP, IL20RA, IL31RA, IL3RA, IL6, IL6ST, IMMP2L, IMPA2, IMPG2, INHBA, INO80D, INPP5F, INSL3, INTS12, IP6K3, IPO13, IPPK, IQCB1, IQCK, IQUB, IRAG1, IRX2, IRX5, ITGA9, ITGAE, ITK, ITPRID1, ITSN1, JAKMIP2, JAZF1, JHY, JMJD1C, JMJD7, JOSD1, JUP, KANK2, KANSL1, KATNAL1, KAZN, KCNC3, KCND1, KCNE1, KCNE2, KCNJ3, KCNK18, KCNK4, KCNK7, KCNMB2, KCNMB3, KCTD14, KCTD16, KCTD9, KDM5C, KDM7A, KEL, KGD4, KHDC1, KIAA0040, KIAA0232, KIAA0513, KIAA1586, KIF17, KIF22, KIF27, KIF6, KIR3DL1, KLB, KLF1, KLF4, KLHDC4, KLHDC7B, KLHDC8A, KLHL17, KLHL4, KLHL5, KLK7, KLLN, KMT5B, KNSTRN, KPNA5, KRABD3, KRT16, KRT25, KRT40, KRTAP26-1, KRTAP3-2, KRTAP3-3, KRTAP5-11, KRTAP5-2, LAMC3, LAMP5, LANCL1, LANCL2, LARGE2, LARS2, LATS2, LCAT, LCE6A, LCN6, LCP1, LDB2, LDB3, LDLRAP1, LEF1, LENG9, LEP, LGALS9, LGR6, LGSN, LHFPL5, LHFPL7, LHPP, LILRA1, LINGO4, LIX1, LLGL1, LMNB2, LMNTD1, LMNTD2, LMO2, LOC100653133, LOC101060445, LOC101928044, LOC102724197, LOXL4, LPAR1, LPIN1, LPIN2, LRCOL1, LRIG2, LRP12, LRP4, LRRC10, LRRC37A3, LRRC52, LRRC61, LRRC74A, LRRC8A, LRRTM2, LTA, LY6H, LY86, LYPD5, LYPLA1, LYRM2, MACROD1, MACROD2, MADCAM1, MAG, MAGEA11, MAGI1, MAGOHB, MAMSTR, MAN1C1, MAN2B2, MANEA, MAP2K4, MAP3K11, MAP3K3, MAP7D2, MAPK1, MAPKAPK5, MAPT, MASP1, MAST4, MAT2A, MATN2, MAX, MB21D2, MBNL3, MCM3, MCTP2, MDFIC, MDH2, MDM4, MED12L, MED16, MED20, MED28, MED9, MEFV, MEGF11, MEIS2, MEOX1, MERTK, METRN, METTL21A, METTL4, MFGE8, MFSD12, MGA, MGAT4C, MGME1, MICA, MICAL2, MICAL3, MICOS10-NBL1, MICU1, MIER1, MIER2, MIGA1, MLC1, MLF2, MLLT1, MLLT3, MMP17, MNT, MOB3C, MPPED2, MPRIP, MPZL3, MREG, MRM1, MRM2, MRNIP, MROH2B, MRPL10, MRPL17, MRPL2, MRPL22, MRPL28, MRPL41, MRPS11, MRPS16, MRPS24, MRTO4, MS4A15, MS4A2, MSC, MSR1, MSRB2, MTMR6, MTUS1, MTX1, MTX2, MUC5AC, MUC7, MX2, MXRA7, MYBPH, MYC, MYCL, MYL1, MYL3, MYL9, MYLK3, MYO15A, MYO18A, MYO18B, MYO19, MZT2A, NAA11, NAA50, NAB1, NABP2, NACA, NACA2, NAP1L5, NAT10, NAV3, NBL1, NBN, NBPF10, NCALD, NCAM1, NCAPD2, NCF1, NCKAP5, NCOA4, NCOA7, NCOR2, NCR2, NCR3, NCS1, NDEL1, NDOR1, NDST1, NDUFA13, NDUFA8, NDUFAF5, NDUFB7, NDUFV3, NEK8, NEO1, NEUROG1, NF1, NFASC, NFIX, NFRKB, NFX1, NHERF2, NHLH2, NHLRC3, NHS, NICN1, NIM1K, NIN, NIPSNAP3A, NIPSNAP3B, NIT2, NKAP, NKX2-3, NLGN3, NLK, NLRP2, NLRP5, NMT2, NOCT, NOL12, NOL3, NOL4L, NOL7, NOL8, NOP9, NOS2, NOX4, NPLOC4, NPM3, NPR1, NR0B1, NRBP2, NRDE2, NRGN, NRP2, NRSN1, NRXN2, NRXN3, NSF, NTN1, NUBP2, NUCB2, NUDT10, NUDT18, NUP160, NUTM2A, NXF3, NXPE1, NXPE4, NXT2, NYAP1, OCIAD2, ODAD2, ODF2L, ODF4, OGG1, OR10G3, OR10H3, OR10H4, OR10R2, OR11H6, OR13J1, OR1I1, OR1S1, OR1S2, OR2AK2, OR2C3, OR2H1, OR2J2, OR2L13, OR2L2, OR2L3, OR2L5, OR2L8, OR2M4, OR2T2, OR2T35, OR2Z1, OR4D1, OR4D2, OR4N2, OR51L1, OR52A1, OR52B4, OR56B4, OR5C1, OR5J2, OR5P2, OR8B2, OR8B3, OR8S1, OR8U3, OR9G1, OR9G9, OR9Q1, ORAI1, OSBPL2, OSR2, OTOP3, OTUD7A, OTX2, OVOL3, OXR1, OXSR1, P2RY10, P2RY14, P2RY2, PACSIN3, PAGR1, PAIP1, PALD1, PALM, PALS1, PANK4, PAOX, PAPLN, PAPPA2, PAQR4, PAQR5, PAQR6, PARD3, PARG, PARP12, PARP15, PARP3, PAX3, PBK, PBLD, PCDH18, PCDHGA11, PCDHGB2, PCDHGB6, PCED1A, PCMT1, PCOLCE, PCP4, PCSK4, PCSK9, PCYT1A, PDC, PDCD1, PDE1C, PDE4D, PDE6B, PDIA3, PDLIM3, PDP2, PDS5B, PDX1, PDXK, PEF1, PEG3, PELO, PEMT, PER3, PES1, PEX16, PFKFB1, PFKFB3, PFKFB4, PGAP2, PGAP4, PGGHG, PGLYRP4, PGR, PHACTR1, PHAF1, PHF11, PHF6, PHF7, PHGDH, PHKA2, PHKG1, PHOSPHO1, PI16, PIGV, PIK3C2G, PIK3CA, PIK3R5, PIP5K1B, PIR, PITRM1, PKIG, PKP4, PLA1A, PLA2G4F, PLAGL1, PLAT, PLCB2, PLD3, PLEKHA2, PLEKHA6, PLEKHG2, PLEKHH2, PLEKHS1, PLLP, PLOD1, PLSCR5, PLXDC1, PLXNA4, PMEPA1, PMFBP1, PML, PNPLA6, POLB, POLE, POLM, POLR1B, POLR1F, POLR2J, POLR2J2, POLR2J3, POMGNT1, POP5, POTEM, POU2AF1, POU2AF3, PP2D1, PPHLN1, PPIL2, PPM1D, PPM1M, PPME1, PPP1CC, PPP1R12C, PPP1R2, PPP1R26, PPP1R8, PPP2R1B, PPP2R3A, PPP2R5A, PPY, PRB3, PRCC, PRDM10, PRDM15, PRDM8, PRDM9, PRDX3, PREP, PRICKLE1, PRKD3, PRKN, PRLH, PRLR, PRODH, PROSER3, PRPF39, PRR23E, PRR30, PRR35, PRSS54, PRTG, PSD4, PSMA4, PSMB6, PSMC4, PSMD3, PSMF1, PSMG1, PTAR1, PTCHD4, PTHLH, PTP4A3, PTPA, PTPMT1, PTPRA, PTPRR, PUM1, PWWP3B, PXN, PXYLP1, PYCR1, QSOX2, QTMAN, R3HDM2, RAB11FIP2, RAB39A, RAB40C, RAB4B, RAB6D, RABEPK, RABIF, RABL2A, RACK1, RAD23B, RAD50, RAD52, RAG1, RALBP1, RALGAPA2, RAP1GDS1, RASGRP1, RB1, RBBP6, RBFOX1, RBM15, RBM47, RBM6, RBMS2, RBP5, RBP7, RCBTB2, RCC1L, RCE1, RCL1, RD3L, RECQL, REEP3, REG3A, REG3G, RELT, REPS1, RERE, REV1, RFWD3, RFX7, RGMA, RGPD1, RGS17, RGS3, RHBDD2, RHCG, RHOG, RHOH, RIC8A, RILPL2, RIN2, RITA1, RMDN3, RNASE7, RNASE9, RND1, RNF130, RNF135, RNF152, RNF167, RNF182, RNF2, RNF207, RNF208, RNF212, RNF214, RNF217, RNF222, RNF224, RNF24, RNFT1, RORA, RPA1, RPA2, RPAIN, RPAP3, RPL23A, RPL29, RPL36A, RPRD1A, RPS10, RPS6KB1, RPS8, RRAGB, RRM1, RRM2, RRP36, RRP7A, RSAD2, RSPRY1, RSRC2, RSU1, RTCA, RTL9, RTP3, RUBCNL, S100A1, S100PBP, SAA2-SAA4, SAA4, SACM1L, SAMD11, SAMD4A, SAMM50, SAP130, SASH3, SAXO1, SBF2, SC5D, SCAMP3, SCGB1C1, SCHIP1, SCN4A, SCO1, SCRN2, SDHB, SDHC, SDR42E1, SECISBP2, SELENBP1, SELPLG, SEMA3A, SEMA3B, SEMA4A, SEMA4G, SEMA5A, SENP6, SERAC1, SERPINA10, SERTAD1, SETBP1, SETD3, SF3A3, SFI1, SFRP4, SGK2, SGO2, SGPP2, SGTB, SH2B2, SH3BGRL2, SH3D19, SH3GL2, SH3PXD2B, SHCBP1, SHE, SHISA5, SHISA9, SHISAL2A, SHTN1, SIGLEC11, SIK1, SIRAL1, SIX3, SKAP1, SLAMF1, SLC10A7, SLC11A2, SLC12A1, SLC12A3, SLC12A6, SLC13A5, SLC16A1, SLC16A2, SLC1A7, SLC22A12, SLC22A17, SLC22A6, SLC25A21, SLC25A29, SLC25A35, SLC25A39, SLC25A43, SLC25A45, SLC25A51, SLC25A6, SLC26A1, SLC26A2, SLC26A7, SLC2A14, SLC34A3, SLC35G2, SLC35G3, SLC35G5, SLC35G6, SLC35H1, SLC38A11, SLC38A12, SLC39A5, SLC39A9, SLC3A2, SLC44A1, SLC46A1, SLC48A1, SLC4A2, SLC51A, SLC51B, SLC5A6, SLC5A9, SLC61A1, SLC6A12, SLC6A13, SLC6A20, SLC6A9, SLC7A4, SLC7A5, SLC9A1, SLC9A3, SLC9A4, SLC9C1, SLF1, SLFN12, SLFN12L, SLFN5, SLN, SLTM, SLX4IP, SMC6, SMIM12, SMIM13, SMNDC1, SMOX, SMPD2, SNAI2, SNAI3, SND1, SNRNP200, SNRNP25, SNRPA, SNRPN, SNX31, SOBP, SOCS5, SOHLH2, SORCS3, SOX10, SPAG11A, SPAG11B, SPAG17, SPAG8, SPATA18, SPATA22, SPATA25, SPATA31F1, SPATC1, SPATS2, SPATS2L, SPEF2, SPG7, SPIN3, SPIRE1, SPMIP8, SPOCK1, SPRING1, SPRR1A, SPRR3, SPRR4, SPTBN2, SPTSSB, SRA1, SRI, SRPRB, SRY, SSBP4, SSH2, SSX2, SSX2B, SSX3, SSX4, SSX4B, SSX5, ST13, ST3GAL4, ST3GAL6, ST6GALNAC1, ST8SIA4, STAMBP, STAMBPL1, STAP1, STAR, STARD3NL, STIMATE, STK25, STK26, STK32A, STK35, STON2, STPG4, STRC, STRN3, STX10, STX6, STXBP1, STXBP6, SULT1A1, SULT1A2, SV2A, SV2C, SYBU, SYCP1, SYNRG, SYS1, SYT1, SYT15, SYT17, SYT3, SYT5, SYT9, SYVN1, TAB3, TADA1, TADA2A, TAF1D, TAF6, TAFA2, TAGLN2, TAMALIN, TAOK1, TAOK2, TAOK3, TARP, TBL1Y, TBX6, TCEAL5, TCF20, TCF24, TCP1, TEDC2, TEKT4, TENM4, TET1, TFAP2A, TFEC, TFR2, TGM4, THAP3, THNSL1, THPO, THRA, THRB, THYN1, TIAM2, TIFA, TIFAB, TIMP2, TIPARP, TIPE1, TIRAP, TKFC, TLCD4-RWDD3, TLE2, TLN2, TLR3, TLR4, TLX2, TM6SF2, TMC2, TMCC1, TMED4, TMEM101, TMEM106C, TMEM114, TMEM120B, TMEM123, TMEM125, TMEM126A, TMEM145, TMEM184B, TMEM202, TMEM204, TMEM214, TMEM216, TMEM233, TMEM237, TMEM242, TMEM254, TMEM42, TMEM51, TMEM52, TMEM8B, TMIGD2, TMLHE, TMOD1, TMOD4, TMUB1, TNF, TNFRSF10C, TNFRSF13B, TNFRSF14, TNFRSF25, TNFRSF4, TNFSF15, TNK1, TNK2, TNNI2, TNNT2, TNPO2, TOB2, TOM1, TOP2B, TOP3A, TOP6BL, TOX3, TP53BP2, TP53RK, TP53TG3C, TP53TG3D, TPD52, TPD52L2, TPGS1, TPRG1, TPT1, TRAF1, TRAF6, TRANK1, TREML1, TRIB3, TRIM14, TRIM17, TRIM25, TRIM34, TRIM47, TRIM6, TRIM62, TRIM73, TRIM9, TRIOBP, TRIP11, TRMT61B, TRO, TRPV3, TRPV5, TRPV6, TRRAP, TSBP1, TSC22D1, TSLIG1, TSPAN4, TSR2, TSSK2, TSSK3, TTBK1, TTC19, TTC39A, TTI1, TTLL2, TTLL3, TTPAL, TTYH2, TUBB3, TUBGCP4, TUT7, TXN2, TXNL4B, TXNRD3, U2AF2, U2SURP, UBALD1, UBAP1L, UBAP2L, UBASH3A, UBE2E2, UBE2L6, UBE2Q1, UBE2QL1, UBE2U, UBQLN3, UBTD1, UBXN11, UBXN4, UBXN8, UCK2, UFD1, UGT2B17, UGT2B28, UGT2B4, ULK2, UQCR10, UQCRFS1, URGCP, URGCP-MRPS24, USF1, USP19, USP26, USP45, USP49, UTP20, UVSSA, VAPA, VAX2, VCF2, VEZT, VIPR2, VIT, VPS18, VPS28, VPS33B, VPS37D, VSIG1, VSNL1, VTA1, VWA3B, WARS2, WASHC1, WASL, WBP4, WDFY2, WDHD1, WDR27, WDR38, WDR4, WDR54, WDR7, WDR73, WDR77, WDR87, WDR88, WNT8A, WSCD2, XAGE1A, XAGE1B, XK, XKR4, XKR7, XRRA1, YTHDF1, YWHAQ, ZAP70, ZBTB14, ZBTB17, ZBTB2, ZBTB20, ZBTB32, ZBTB38, ZC3H12C, ZC3H18, ZC3HAV1L, ZCCHC24, ZDHHC3, ZFP1, ZFP62, ZFR, ZFYVE16, ZHX2, ZIC4, ZIK1, ZKSCAN1, ZKSCAN2, ZKSCAN3, ZKSCAN5, ZMIZ1, ZMIZ2, ZMYND19, ZNF112, ZNF135, ZNF155, ZNF160, ZNF17, ZNF174, ZNF177, ZNF18, ZNF19, ZNF197, ZNF211, ZNF214, ZNF221, ZNF222, ZNF223, ZNF224, ZNF225, ZNF226, ZNF227, ZNF229, ZNF23, ZNF230, ZNF233, ZNF234, ZNF235, ZNF239, ZNF24, ZNF248, ZNF250, ZNF263, ZNF276, ZNF28, ZNF280D, ZNF284, ZNF285, ZNF304, ZNF311, ZNF32, ZNF320, ZNF322, ZNF329, ZNF331, ZNF334, ZNF34, ZNF35, ZNF362, ZNF394, ZNF398, ZNF41, ZNF410, ZNF414, ZNF415, ZNF436, ZNF440, ZNF449, ZNF45, ZNF462, ZNF467, ZNF468, ZNF471, ZNF473, ZNF483, ZNF488, ZNF510, ZNF513, ZNF518A, ZNF521, ZNF548, ZNF558, ZNF559-ZNF177, ZNF565, ZNF574, ZNF575, ZNF578, ZNF580, ZNF585B, ZNF600, ZNF610, ZNF611, ZNF616, ZNF623, ZNF627, ZNF658, ZNF664, ZNF677, ZNF687, ZNF689, ZNF697, ZNF7, ZNF701, ZNF703, ZNF707, ZNF711, ZNF74, ZNF750, ZNF75A, ZNF76, ZNF777, ZNF785, ZNF79, ZNF790, ZNF800, ZNF808, ZNF813, ZNF816, ZNF816-ZNF321P, ZNF821, ZNF835, ZNF843, ZNF845, ZNF888, ZNF93, ZSCAN1, ZSCAN10, ZSCAN12, ZSCAN16, ZSCAN2, ZSCAN20, ZSCAN22, ZSCAN25, ZSCAN29, ZSCAN31, ZSCAN32, ZSCAN4, ZSCAN5B, ZSCAN9, ZSWIM1
Column: 204_2016_1668_MOESM3_ESM.xlsx-miR-3911-hsa-miR-3911
Caption: Supplementary material 3 (XLSX 401 kb)

Genes (36): AGBL5, ASCC3, BDNF, BICD1, CDH8, COBLL1, CXCL14, DDB2, DPYSL4, ELL2, EPHA2, FDXR, FGFR2, GLS2, GPNMB, HAS2, IKBIP, LIX1, MASP1, MFGE8, NAV3, NR0B1, NTN1, OXR1, PAIP1, PAQR6, PDLIM3, PPM1D, RABL2A, RGS17, RNF182, SH3GL2, SPATA18, TNFRSF10C, ZFYVE16, ZNF79
Column: 204_2016_1668_MOESM3_ESM.xlsx-miR-3911-Unnamed_1
Caption: Supplementary material 3 (XLSX 401 kb)

Genes (60): A2M, ACE2, AGBL5, AKAP12, ANK1, APLP1, ARL4C, ASTN2, ATF3, BDNF, CARNS1, CLCN5, COL27A1, CPE, DHRS2, DHRS3, DUSP6, EI24, ELL2, ELL3, ELOVL7, ETV5, F11R, GALNT5, GDF15, GFOD1, GSTP1, H2AC8, ICAM4, INO80C, L3MBTL3, LACC1, MASP1, MFAP3L, MFGE8, MGARP, MICALL1, NADSYN1, NOPCHAP1, NRG1, OXR1, PROM1, PRPS2, PTGER4, RNPEP, SERPINB1, SH3GL2, SLC4A11, SPRY4, STING1, SULF2, SYCE1L, THBD, TLE1, TNFRSF10B, TNFRSF10D, TP53INP1, TRPV1, UBASH3B, ZFYVE16
Column: 204_2016_1668_MOESM3_ESM.xlsx-miR-4298-Unnamed_1
Caption: Supplementary material 3 (XLSX 401 kb)

Paper: PMC5104806 (part 6 of 7)
